Paper: PMC4791870
Source: Rummagene, which extracts columns of genes from supplementary tables. Genes are given as human symbols even where the study used another organism, and not in the table's order.

Column: 12864_2016_2574_MOESM13_ESM.xlsx-Sheet1-Unnamed_2
Genes (17): ABCB1 ABCB5 TAP1 ABCD2 ABCF1 ABCF2 ABCB6 ABCA1 ABCE1 TAP2 ABCG4 ABCC4 ABCG2 ABCC6 ABCD1 ABCC2 ABCB4
